Source: Rummagene, which extracts columns of genes from supplementary tables. Genes are given as human symbols even where the study used another organism, and not in the table's order.

Genes (1056): HMBOX1, PKN1, IMPACT, ARHGAP31, MYO18A, UBR4, NOAZFP, ZC3H18, MAP1A, TJAP1, NPM1, AKAP12, ZNF652, HYCC1, R3HDM2, SRSF10, MB21D2, PDCL3, SERBP1, ANKIB1, FSAF1, C1QBP, E2F4, C11orf58, USP15, CDK5RAP2, RER1, MIGA2, GDI2, ACLY, ZC3H14, RBM10, CDCA8, CHRAC1, MCM6, PEX14, JMJD1C, DCP1A, SH3KBP1, PIMREG, HNRNPAB, PWP1, RALY, HDGF, PPP1R14B, MAP4, PHPT1, GKAP1, MIA2, SNRNP70, CTTNBP2NL, GTF2I, DHX9, AAK1, RAD21, PSIP1, PHC3, NEK1, DTNA, CEBPZ, KIF13A, CIRSR, SF3B1, PIKFYVE, CKB, CLIP2, TUBGCP3, SSRP1, SIK3, NCAPH, AKT1, ESPL1, KRI1, DACT3, CTCF, NIFK, MAGEH1, EIF5B, MIER1, ATP5F1C, MTMR1, GPALPP1, WAPL, MARCKSL1, TRA2A, ARHGEF10L, SAFB, UBL7, SF3A1, KIF1A, ZNF280D, SLC1A3, SUPT6H, COPRS, ARHGAP12, ZNF830, LIN37, PTDSS2, MAPK3, VASP, PRKAB1, KMT2D, MATR3, FRS2, TOP2A, ATP2B2, CXXC1, HIRIP3, ASTN1, IRF2BP2, FYN, MEIS2, MLF2, CBX5, DCAF6, CDK17, PPP1R8, NEK3, GPSM1, EDC4, ARHGAP32, EIF4ENIF1, SAMD4B, XRCC4, PPP4R3A, CTNND1, MGRN1, CIC, RRP8, PCYT1B, CARHSP1, ACACA, TMPO, IQSEC1, ATP2A2, SH3BP4, SMARCC1, MYT1, SLC39A3, FTSJ3, TGS1, PRKCSH, GOLM2, HEXIM1, SDE2, TOE1, HMG20A, SIPA1L2, LMNB1, PSMD4, SAMHD1, NCOA5, HID1, ARID4B, RPL7, RCOR1, PRKCE, MADD, PRPF3, CASC3, PUM1, PNN, SLC4A4, BCL7C, SMARCA5, HP1BP3, H1-2, SHROOM2, NUCB1, TCF4, HMGCL, DLGAP5, DCX, SYAP1, RBBP4, SGPP1, SRSF4, MAP1S, CHAF1A, RPLP2, TMCC2, MAP1B, PI4KB, CEP170, PAXBP1, RGS3, TNIK, SALL2, TAF7, RAVER1, HSPH1, NELFE, CTR9, SLC12A2, MDC1, SPAG7, GTF2F1, SRSF9, MFAP1, SFSWAP, C1orf52, MCRS1, HERC2, AMFR, RNF220, EMG1, CUEDC1, EPB41, PHC2, EVI5, HDAC2, IRX1, CDS2, POP5, LRRC47, TMEM87B, ELOA, FEZ1, PGRMC2, LARP1, NAP1L1, PPP6R3, TLE4, MID1IP1, SOX2, PWWP3B, MPND, UPF1, NUFIP1, SPTAN1, PTGES3, BACC1, IRF3, GPHN, PRKRA, MYH10, RETREG3, AGFG1, NCBP3, HUWE1, EGFR, SMARCAD1, CSNK2B, KLC4, EPN2, CPSF7, RNF180, GTF3C4, FAM117A, CHD4, UBA2, PRRC2A, ELAVL4, HDAC1, BCL7A, DPY19L1, DPF2, CBX8, POLD1, DDX42, KPNA2, CNOT12, ZNF609, SZRD1, DNMT1, RABGAP1L, UBQLN2, PPIG, NOP56, SGSM3, CNBP, SLC11A2, DBNL, GLCCI1, ZCCHC8, INPP5F, VDAC1, CAPRIN1, KIFAP3, GATAD2A, KIF21B, COPE, KCTD20, DAXX, DOCK7, XRCC6, SEC22B, ARHGEF2, PCNP, RRAGC, STMN1, MED24, NRDC, SALL3, UBA1, EHMT2, PRAG1, BOLA1, TAPT1, DYNC1LI2, HEPACAM, FGD1, PPFIBP1, SOX1, TMEM94, XRCC1, AMER2, PSMD1, TBC1D15, STAG2, ZEB1, PRKCA, TMF1, GIT1, SVIL, MELK, TCOF1, RBMX, ZBTB22, RPLP0, MYO9B, USP5, NCOR1, IRF2BPL, NR2C2, PYGO1, TMOD3, PGAM1, PREX1, SH3GL1, ARAF, PPP1R13L, HNRNPUL2, PROX1, CTNNA1, RRN3, EIF3G, RTN1, FERMT2, WNK1, PDIA6, MTSS2, POLA2, CCAR2, ARMC10, CSNK1E, RTN4, EPS15, MED26, LDB1, NDRG2, NFIC, ZYX, NAA30, GGT7, ZBED6, RANBP1, DPYSL2, DNAJC2, PHACTR4, SON, PABIR2, LUZP1, GIGYF2, PTPRO, PPP1R12C, CFL1, FCHSD2, SENP7, BEND3, NUP210, MTFR1L, SET, CTNNA2, PAGR1, MYL12A, NOL7, CUL4B, ATP6V0A2, UBR7, ADD1, BCR, JUN, SLC1A4, POGZ, PHF10, CDR2L, ZC3H4, PHYHIPL, BRD3, PDAP1, UGDH, CANX, CPEB4, BCL7B, DCAF8, NOP14, MTA1, C2CD2L, FAM76B, ACSS2, GRAMD1A, ZNF318, ATXN7L3, CETN2, HSP90AB1, AKT1S1, FGFR3, FABP7, RPS3, YAP1, SLTM, DYNC1LI1, VPS26B, YJU2, RABL6, ARHGAP18, PBXIP1, NCAM1, SRPK1, SOX9, TPX2, PHRF1, CXADR, ALDOC, LRP2, LTV1, GFPT2, SYN1, MRE11, STT3B, NFYA, RIPOR3, RANBP3, ABRAXAS2, MIA3, SYNRG, LIG1, ADGRL2, REV3L, LARP4B, TACC2, PDCD4, LBH, WIPI2, BAG6, LIMCH1, HNRNPA2B1, SDAD1, FCHO2, MED13, PPM1G, CCDC86, KIAA0930, ARHGEF12, PI4K2A, POU3F3, ATRX, ATXN10, EIF3C, DGCR8, AGGF1, SUGP1, TRPS1, ARFGAP1, TRAF4, ITSN1, BRD9, CNOT2, DENND5A, VRK1, DPYSL3, STRAP, CDK1, PSMA5, CBX3, VAMP4, ZNF638, HMGN1, MPDZ, ZNF608, CPSF1, SNX2, TPD52L2, GOLGA5, THOC2, SPINDOC, CRTC1, ATXN2L, OGFR, YY1, RB1CC1, SSBP2, MECP2, RPRD1B, ZFP91, HNRNPD, PEBP1, GPN1, CAAP1, PCM1, FUNDC1, PPP1R14C, TOX4, PRP4K, EEF1B2, PPP1R9B, RELCH, RNMT, ZMYM4, ITPRID2, MARK2, ASAP2, VIM, EP400, NSFL1C, PDHA1, SAP30, PRKAR2A, EIF4B, ZEB2, FOXO3, EEF1D, TERF2IP, HSP90AA1, SNX3, TCP1, EPB41L3, MAP3K1, RIOK1, POU3F2, OGA, SRPK2, RETREG2, INTS10, MORC2, PPIL4, PTPN12, APC, TMEM176B, IGF2BP3, SNAPIN, RNPS1, KPNA3, ABCC1, EPS15L1, RPS20, DCP2, SMO, COPG1, SFR1, PACC1, SEPTIN7, DNAJA1, KLC1, GRAMD4, MAP2, SIK2, SLX9, LAMC1, ADRM1, SOWAHC, TFPT, TUBA1A, DDX54, BNIP2, BASP1, KIF1B, PHF2, URI1, RBBP6, TFIP11, HNRNPH1, TBC1D9B, BCLAF1, PIP4K2B, TARDBP, CARMIL1, ATF2, NSUN2, PALM, TADA3, BORCS6, SRBD1, TMEM131, MCRIP1, ARVCF, TMCC3, MPHOSPH8, GSK3B, KLF12, BRWD1, SQSTM1, POLR2I, YWHAE, STRN3, ANAPC4, UBXN1, MYBBP1A, NHSL1, TP53BP1, RCN2, WDR44, HDGFL3, PRKAR1A, PEA15, ADGRB1, ESF1, HSPA4, PPP1R10, UTP14A, ARF1, PDGFRA, DYNLL2, NDRG3, GCC2, RAD54L2, SKAP2, DCK, PSMA3, MOB1A, PML, AHDC1, NOP58, PPP1R1B, ERF, CEP55, PPP1R2, ZKSCAN3, IGF2BP2, DDX46, NOVA1, TCEA1, CFAP36, AAGAB, CPSF6, YBX3, TPPP, BCAN, SOX3, LEMD3, FKBP15, INCENP, PEX19, RNF20, CRTC3, CDC26, CD44, ACIN1, PRKAR2B, BRAF, RERE, LRRFIP1, PRPF31, DBN1, PCBP1, SPECC1, WDR70, PAG1, SUZ12, HNRNPC, IGF2R, TSC1, CDK11A, PABIR1, ZC3HC1, SEC62, DOCK1, VPS53, MYO5A, VPS4B, PACSIN3, BZW2, RRP9, FNBP4, DOCK10, NKTR, GAPVD1, SASH1, MYH9, REPS1, SCFD1, BYSL, PPP6R2, BUD13, HNRNPU, UQCRHL, ATN1, PBRM1, BET1, STIP1, ZFYVE19, EAF1, RAMAC, RAD23A, KDM5A, ZNF423, ENAH, TMEM230, NF1, LIPE, PHAX, TRIM9, LYSMD1, UBXN2B, TWF1, CLASP2, WIZ, ARFGAP2, TLE3, MCOLN1, NIPBL, PJA1, EPB41L1, MSANTD4, CCDC12, LEO1, SLC9A1, MPHOSPH10, BLOC1S3, RPS6KA3, CALR, CCDC43, ACTB, IRF2BP1, NIBAN2, MRTFB, GAB1, KAT6A, SOX8, SUDS3, TJP1, CRMP1, GPATCH8, NASP, RCN1, KSR1, RBM39, KDM1A, CADM4, ANAPC2, GPS1, PPP4R2, MAPT, HNRNPDL, ARHGAP21, CDR2, SNW1, APLF, VGLL4, EIF3B, AFDN, DDX21, NFATC2IP, SNAP23, INTS1, SEPTIN4, NUDC, ARHGEF7, CCM2, TRIM28, TRAPPC12, PAK2, GOLGA4, SMARCA4, RBM28, DNMT3A, SUPT7L, KHSRP, TXLNA, SEPTIN9, AP3D1, GFPT1, DLGAP4, UBXN7, CX3CL1, MIIP, PURB, TSLIG2, MAP7D1, GOLIM4, RTKN, EEF2K, MAPK8IP3, PDS5A, HECTD2, AFTPH, MEPCE, CBY1, STRN, PPP1R1A, ZNHIT3, GZF1, ZGPAT, SAAL1, FAM234B, PRMT3, RPTOR, HDAC6, DR1, RALGAPA1, CAMSAP1, ZNF768, FAM169A, BAZ1B, BCL9, HDLBP, USP9X, PABPN1, ZCRB1, PHF21A, TMCC1, PGRMC1, TFE3, RSRP1, ARPP19, CTTN, PPHLN1, CAP1, KAT7, PGM3, MCM3, GTF3C1, SPEN, PHF6, IPO5, LYAR, LLGL1, LIG3, PDS5B, EIF2S2, NCK1, KIAA0319L, COIL, NOL4L, HSPD1, ANKS1A, JPT1, RMDN3, UCHL1, SMG1, SOX6, HNRNPL, MTDH, EPHB2, CTNNB1, CHD7, NCBP1, TOP2B, USP10, PALM2AKAP2, SF3A3, HEXIM2, RALBP1, ERBIN, SMARCA2, BCKDK, NUCLEOLIN, NUCKS1, ABCF1, POLR2A, TULP3, STK39, LARP4, GNL3, MCM2, SCHIP1, NKAP, TNRC6B, PPAN, PACSIN2, SCAF8, CSNK1D, ZNF687, HNRNPUL1, PRKACA, GRK5, PSEN1, MTMR2, WDR4, ATG16L1, NFIB, STRN4, RBM19, AFAP1, NUFIP2, VIRMA, HSPA12B, NAV1, RLIM, RBM5, ZFX, AARSD1, DENR, NUCB2, XPA, ETV6, TCF7L2, ILF3, CD2AP, PIAS2, ATXN3, BCL11A, G3BP1, RALGPS2, TJP2, CSPG5, DNAJC5, CDK12, RPS6KC1, NAP1L4, NSD2, CPD, ATF7IP, MAP3K4, SCRIB, CWC15, NACA, C11orf96, OSBP, SLU7, NCOA1, THUMPD1, DDX10, SIPA1L1, TCF12, THADA, THRAP3, ADNP, ASF1A, LSM14A, SPTBN1, AHCTF1, CDK13, MTCL2, STRIP1, NOB1, RRAS2, BRD8, TRIP12, HTATSF1, SLAIN2, SRSF2, DYNLL1, ARAP1, ZNF148, THUMPD2, C14orf93, TASOR, NOP2, KIAA1143, ZBTB33, EIF4EBP2, CDC42EP1, EXOSC9, TP53BP2, STAMBPL1, ATAT1, DDX51, ZNF787, CCNL2, SH3BP5L, FAM193A, GORASP2, GATAD2B, CCDC88A, MAPRE1, SHC3, PCYT1A, PDXDC1, DYRK1A, DENND2A, RUBCN, PHLDB1, CLASP1, KIF21A, RPS6, TMEM87A, ADGRL3, MIOS, SPAST, YWHAZ, ATP13A3, USP8, LAMTOR1, CDC42EP4, NCAM2, WDR77, NOC2L, CHAMP1, SOX5, KNOP1, CCNY, NCOA2, ARHGAP35, SMARCC2, MAPK1, HDGFL2, PPP1R7, AIMP2, CDKN1B, ZC3H11A, COMT, MINDY1, NFIX, UHRF1, BIN1, STK11, CCDC6, ARGLU1, DEK, LASP1, CIAPIN1, MFSD11, HNRNPK, DMXL1, G3BP2, YBX1, CHLSN, SORBS1, DIDO1, METTL16, GTPBP1, ARID1A, TOMM70, RPRD2, SEPTIN5, PRKCQ, ZFAND5, NFIA, ACSBG1, XPC, NPM3, ZBTB14, NUP62, NCOR2, ARFGEF1, ZMYM2, STUB1, EIF4EBP1, RABEP1, CAPZB, ZMYM3, CAMSAP2, PKNOX1, USO1, FAM53C, RBM14, GPKOW, C5orf24, AKAP8, ABI2, YWHAQ, HEATR3, HACD3, PPP1R12A
Column: NIHMS665856-supplement-supp_table_3.xlsx-Raw_Data_All_Timepoints-Unnamed_16
Caption: analyses on mouse OPCs treated with drug or vehicle (Extended Data Fig. 6a–d and **Supplementary Table 3**)  Supplementary Table 3. Global phosphoproteomicsTab 1 is the raw data of all detected phosphorylated peptides after one and five hour treatments of DMSO, clobetasol, and miconazole of OPCs. Tab 2 contains peptides that met the two-fold change cutoff for each drug relative to the DMSO value at the same time point. Tab 3 shows IPA analysis of miconazole treatment after one and five hour treatments

Genes (285): CBX5, RANBP1, RPS6KC1, MPND, ZYX, MYO5A, ACLY, SFR1, TRA2A, TOP2A, TOE1, PHACTR4, PBRM1, NUCKS1, TRIM28, AGFG1, CANX, SRSF10, ZEB2, MAP4, BCLAF1, ZNF423, GCC2, PRKAB1, KLF12, PBXIP1, LIMCH1, SOX5, CBX8, SLC1A3, KIF21A, MAPK1, KIF1A, TBC1D15, LRRFIP1, EIF3G, ANKS1A, ARHGEF12, PNN, MTCL2, EPHB2, UBXN1, PDIA6, EP400, SOX2, NCAM1, CFAP36, MPHOSPH10, SPTBN1, DENND5A, TMCC3, PHLDB1, MTSS2, HNRNPA2B1, RTN4, RBM14, INCENP, PEBP1, CHAF1A, MCM2, XPC, CAPRIN1, BASP1, PURB, CCDC6, SCRIB, PRKACA, EPS15L1, NAP1L4, RB1CC1, SALL3, OSBP, SCHIP1, UGDH, IRF2BP2, PDHA1, DNAJC5, KDM5A, KCTD20, NIBAN2, AKT1S1, VGLL4, ARHGEF2, MRTFB, DR1, USP5, DBN1, NF1, TMEM94, EIF4B, CDK1, SRSF4, PTGES3, AAK1, DYNC1LI1, PPP6R3, UBXN2B, MAPK3, NDRG2, PHYHIPL, EEF1D, FKBP15, THRAP3, PCM1, MCM3, AMER2, PRKAR2A, CDC42EP1, PHF6, AP3D1, SLC12A2, SRPK2, PPP1R13L, RAD23A, PPP1R7, CRMP1, DNMT1, EIF3B, EGFR, MYO9B, RIPOR3, AFDN, LARP4, HDAC2, HACD3, DPF2, TMEM87A, SH3GL1, ATF2, CHD4, DENR, SAFB, DDX42, GOLGA5, LMNB1, ATRX, RAD54L2, XRCC6, R3HDM2, TP53BP1, ARVCF, IRX1, PALM, CCAR2, RANBP3, SORBS1, TACC2, PPHLN1, BRD3, TLE3, ACACA, IRF2BPL, KIF1B, PPP1R8, AKAP12, CEP170, NSUN2, CETN2, BCL7B, MFAP1, FEZ1, ZCCHC8, MAP1B, MID1IP1, RPL7, SLTM, ARHGAP21, SPEN, FERMT2, AKT1, YJU2, TOP2B, CAPZB, ILF3, HNRNPK, GGT7, ZNF318, MAP2, RPLP0, ARID4B, SPECC1, PRKCQ, AKAP8, ADD1, UBA2, NFIX, SLC39A3, PPP1R12A, RLIM, NKTR, SLX9, BAZ1B, STRN4, TPPP, GTF2I, VAMP4, MYO18A, MARCKSL1, ARHGAP12, EMG1, SERBP1, ASAP2, KIFAP3, STT3B, EEF2K, ZC3H18, ARFGAP2, TRAF4, TXLNA, TPD52L2, NELFE, ESF1, ZEB1, MAPT, EIF4EBP2, MAP1A, SOX6, URI1, PRKRA, MYL12A, SF3A3, SKAP2, CDR2L, VIM, ZFAND5, ELAVL4, ZMYM2, SNX2, EDC4, ADRM1, TMEM87B, SON, ERF, GDI2, EIF4ENIF1, HNRNPC, RALY, JPT1, SMARCC1, CARHSP1, ATXN10, CDKN1B, CSNK1D, CNBP, PAGR1, TWF1, ANKIB1, LAMTOR1, KAT6A, DDX51, NOP58, SLC4A4, PRKCA, PPP1R12C, YAP1, FCHSD2, NFIA, FRS2, PIP4K2B, CNOT2, SLU7, NCBP1, PDS5B, TAPT1, TMEM230, GKAP1, SLAIN2, MTDH, MYBBP1A, ABI2, E2F4, PDCD4, SSBP2, LASP1, MIER1, CTTN, DCX, IRF2BP1, BCL9, TMOD3, HNRNPAB, STAG2, SZRD1, PTPN12, ARHGAP31
Column: NIHMS665856-supplement-supp_table_3.xlsx-Peptides_That_Met_Cutoff-Unnamed_5

Genes (434): SMARCAD1, EEF1B2, EIF3G, EGFR, RNPS1, GAPVD1, DPF2, WIZ, TUBA1A, SLC12A2, RPS6, BUD13, ZBED6, HP1BP3, RPRD1B, MYH10, PRPF3, DACT3, PYGO1, RLIM, DOCK1, EIF4EBP1, XRCC6, CUEDC1, GPKOW, AKAP8, TOX4, SF3A3, HSPA12B, JMJD1C, TRIM28, SPTBN1, ATAT1, PPP1R8, HMG20A, MYO5A, ARVCF, GCC2, CADM4, AKT1, HNRNPAB, NUCKS1, URI1, GSK3B, LYAR, CBX8, ZEB1, POLR2A, PHF6, MAP4, MAP1A, CPD, STK39, MYO9B, FOXO3, GOLIM4, MAPK3, ATXN10, EEF2K, MTDH, SRPK1, BCL7C, PRP4K, MYBBP1A, PAG1, RBM14, ARFGAP2, CTNNA1, MTFR1L, MRTFB, PPP1R12A, RPS6KA3, SNX3, PPP1R2, NACA, SLC4A4, STMN1, SOX6, MAP2, BCLAF1, BCAN, TP53BP2, GTF2I, CHAF1A, ZFAND5, PRRC2A, BCL7A, VPS26B, DNMT3A, TOP2B, BCKDK, NOVA1, NCBP1, PSIP1, EIF5B, UHRF1, MINDY1, INPP5F, JPT1, GPATCH8, PSMA3, KLC1, C1orf52, HSPA4, CTNNA2, RTN4, SNX2, CAPRIN1, SAFB, EMG1, LDB1, EPS15L1, CDK13, HTATSF1, VPS4B, DBNL, STRAP, MAPK1, TPPP, YBX3, ATRX, MATR3, UBXN1, STRN, DNAJC2, DYNC1LI1, PBXIP1, ZC3H4, PHACTR4, RBM19, PRKRA, PGRMC2, NOB1, TCEA1, SMARCA4, PHPT1, ANAPC4, RNF20, CPSF6, FCHSD2, C2CD2L, SGSM3, RIPOR3, RRAS2, RALY, ARHGAP18, SEPTIN9, LSM14A, RPLP0, HUWE1, SLX9, AFDN, EIF3B, NCAPH, FRS2, MAPT, SKAP2, SEPTIN5, LASP1, BIN1, MARCKSL1, GATAD2B, DOCK10, CFAP36, GOLGA5, PTGES3, PURB, GPHN, RALGAPA1, STRN4, PPP1R13L, MYH9, MTA1, ANKS1A, BCL7B, LIG3, NOP56, RPL7, AMER2, CDR2, ZMYM3, LMNB1, NPM1, TFIP11, NFIA, MAP7D1, GORASP2, MED24, PHLDB1, GRAMD4, SLTM, HSP90AB1, ZEB2, EPB41, MYO18A, MCM3, CDC26, NIFK, FAM234B, PCM1, LAMC1, ANKIB1, FABP7, PRKAR2B, RANBP1, ZNF638, ASAP2, CSNK1D, PPM1G, MFAP1, FEZ1, CEP55, TP53BP1, HDAC2, USO1, ACACA, BAZ1B, RPTOR, TRA2A, LIMCH1, IRF2BP2, EIF4EBP2, KIF21A, CASC3, PPP1R12C, USP5, KPNA3, OSBP, SPEN, BACC1, PSMA5, RBBP4, KIFAP3, HNRNPK, EPB41L3, SERBP1, DR1, SRSF4, CEP170, SRBD1, HID1, SCRIB, CTTN, RPS3, SVIL, AAK1, ACLY, CHD4, PAK2, ARHGEF7, ELOA, HEXIM2, CARHSP1, SOX5, KRI1, PPP6R2, NAP1L4, FNBP4, SET, RTKN, CALR, CCDC88A, SEC62, NUFIP2, HMGN1, EIF4B, TLE3, IRX1, BZW2, SUPT6H, ZKSCAN3, GPN1, DLGAP5, CHRAC1, DCX, CANX, SOX2, RANBP3, ADD1, KIAA1143, LRRFIP1, MAP1B, VGLL4, TAPT1, MCM2, TMEM230, SUGP1, AHDC1, DBN1, AKAP12, ZMYM2, MYL12A, ADRM1, PEX19, LARP4, MTSS2, CLASP2, HSP90AA1, PPP4R3A, DGCR8, NDRG3, DNMT1, COIL, BNIP2, CNOT2, MPND, SRPK2, EEF1D, OGFR, CAP1, ZC3H18, RBMX, NELFE, RERE, ATP2A2, PPP6R3, CHAMP1, SCHIP1, SMG1, ARHGAP21, BCL9, ATP2B2, SF3A1, CDR2L, PPP1R7, ZNF768, HDGFL2, DEK, DDX51, NUP62, SMARCC1, YAP1, C5orf24, SIPA1L2, NIBAN2, CFL1, HDLBP, CNBP, TAF7, STAG2, NCOR1, HDAC1, ADNP, PPP1R1A, ERF, CBX5, GFPT2, AGFG1, TWF1, YWHAQ, FKBP15, SH3GL1, THUMPD1, NPM3, UQCRHL, SEC22B, POLA2, ITSN1, SORBS1, CAPZB, FUNDC1, PAGR1, UBR7, ZC3H14, EIF3C, HNRNPC, CNOT12, CETN2, HNRNPH1, RB1CC1, ATF2, TRAPPC12, PHRF1, PDCD4, PRKAB1, PDAP1, NUDC, NDRG2, HNRNPU, VIM, C11orf96, ZYX, VASP, SQSTM1, MPHOSPH10, UBA2, PPHLN1, APC, CHD7, SON, AKT1S1, HDGFL3, IRF2BP1, MSANTD4, MOB1A, PNN, ELAVL4, TOE1, RPS20, YBX1, UGDH, DOCK7, JUN, GGT7, AIMP2, SIPA1L1, TSC1, CDK1, TACC2, CCDC6, TMOD3, NUCLEOLIN, SPINDOC, ARHGAP12, SFR1, THRAP3, SPAG7, CIC, RPS6KC1, CRMP1, INTS1, ARHGEF12, PDGFRA, ASF1A, MADD, IRF2BPL, ZNF318, GTF2F1, ACSBG1, HDGF, CPEB4, SZRD1, PHYHIPL, HNRNPL
Column: NIHMS665856-supplement-supp_table_3.xlsx-Peptides_That_Met_Cutoff-Unnamed_16

Paper: PMC4528969
